Paper: PMC11251458
Gene lists read by software from the paper's tables and supplementary files (Rummagene). Names were converted to human gene symbols, whatever the organism studied; row order is not kept.

Column: NIHMS2005222-supplement-4.xlsx-p38_JNK_targets_upregulated-p38_or_JNK_target_genes_upregulated_in_WT_and_2-5A_treated_cells
Genes (54): ADM, ADRB2, ARID5B, ATF3, BBC3, BMP2, CCL20, CCN1, CCN2, CCR7, CEBPA, CXCL1, CXCL8, DDR2, DUSP1, DUSP10, DYRK1B, EDN1, EP300, FOS, FOXO3, GADD45A, GADD45B, GATA3, GDF15, HAS2, HBEGF, HSF4, IL11, IL6, INHBA, JUN, LAG3, MAFA, MC1R, MUC5AC, MUC5B, MYC, NFKBIA, PLK3, POU2F1, POU5F1, PTGER4, RHOB, SMAD7, SMPD3, SNAI1, SOCS1, SOCS3, TERT, TNF, TRAF6, TXNIP, ZFP36

Column: NIHMS2005222-supplement-4.xlsx-IFN-related_genes_upregulated-IFN-related_genes_upregulated_in_WT_and_poly_I_C_treated_cells
Genes (61): ADAR, B2M, BST2, CMPK2, CSF1, CXCL10, CXCL11, DDX60, DHX58, EIF2AK2, ELF1, EPSTI1, GBP2, HELZ2, HERC6, IFI27, IFI35, IFI44, IFI44L, IFIH1, IFIT2, IFIT3, IFITM1, IFITM3, IRF1, IRF2, IRF7, IRF9, ISG15, ISG20, LAMP3, LPAR6, MX1, NCOA7, OAS1, OASL, OGFR, PARP12, PARP14, PARP9, PLSCR1, PNPT1, PSMB8, RNF31, RSAD2, SAMD9, SAMD9L, SP110, STAT2, TAP1, TDRD7, TENT5A, TMEM140, TRIM14, TRIM21, TRIM25, TRIM26, TRIM5, TXNIP, UBA7, USP18

Column: NIHMS2005222-supplement-4.xlsx-complete_list_JNK_p38-JNK_p38_combined_list_from_Harmonizome
Genes (660): ABCA1, ABCB1, ABL1, ACACB, ACKR3, ACSL4, ADAM15, ADAM17, ADCYAP1, ADIPOQ, ADIPOR1, ADM, ADORA3, ADRA1A, ADRA1B, ADRA2A, ADRA2B, ADRA2C, ADRB2, AGER, AGO2, AGT, AGTR1, AGTR2, AIF1, AIMP1, AIMP2, AKAP13, AKT1, AKT2, ALOX12, ALOX15, ALOX5, ANGPT1, ANGPT2, ANXA1, APEX1, APLN, APLNR, APOA1, APOBEC3G, APOH, APP, APPL1, AQP3, AREG, ARHGAP1, ARHGEF2, ARID5B, ARPC5, ARRB1, ARRB2, ATF1, ATF2, ATF3, ATF4, ATF6, ATM, ATP6V0C, ATR, AXIN1, BAD, BAX, BBC3, BCL2, BCL2L1, BCL2L11, BCR, BECN1, BIRC3, BIRC5, BMP2, BMP4, BMP6, BMPR1B, BRAF, BSG, C1QBP, C3, C5, CA12, CALD1, CAMP, CAPN2, CARD8, CASP1, CASP2, CASP3, CASP8, CASR, CAV1, CCAR1, CCDC134, CCL17, CCL2, CCL20, CCL22, CCL27, CCL5, CCN1, CCN2, CCN3, CCN4, CCNB1, CCND1, CCND2, CCR1, CCR2, CCR5, CCR7, CD14, CD209, CD244, CD38, CD40, CD40LG, CD44, CD63, CD86, CD93, CDC20, CDC25B, CDC42, CDC7, CDH1, CDH13, CDH5, CDK4, CDK5RAP3, CDKN1A, CDKN1C, CDKN2A, CEBPA, CEBPB, CEBPG, CENPW, CERS5, CFLAR, CFTR, CHEK1, CHEK2, CHFR, CHGA, CHRNA3, CHTF18, CHTF8, CLDN7, CLEC2D, CMA1, CNR1, CNR2, CNTROB, COP1, CREB1, CREG1, CRP, CRTC1, CSF2, CSF3, CSK, CSNK2A1, CTSB, CTSK, CX3CL1, CXCL1, CXCL12, CXCL14, CXCL8, CXCR1, CXCR2, CXCR4, CYBB, CYCS, CYP2B6, DCTN1, DDB2, DDR1, DDR2, DEFB103A, DEFB4A, DIABLO, DLG1, DMP1, DNAH11, DNAJC3, DSCC1, DUSP1, DUSP10, DUSP16, DUSP23, DUSP26, DYRK1B, E2F1, EDN1, EEA1, EGF, EGFR, EGR1, EHF, EIF1AX, EIF2AK2, EIF4EBP1, ELANE, ELAVL1, ENPP2, EP300, EPS15, ERBB2, ERCC1, ERP29, ESR2, ETS1, ETV1, ETV6, EXOC4, F11R, F2RL1, F3, FAS, FASLG, FASN, FCER2, FDPS, FGF2, FGF7, FLNA, FLOT1, FLOT2, FLT4, FN1, FOS, FOXO1, FOXO3, FPR2, GADD45A, GADD45B, GADD45G, GATA1, GATA3, GC, GCK, GCLM, GDF15, GDF2, GFAP, GH1, GIP, GJA1, GNAQ, GNB1, GNGT1, GPC6, GRAP2, GRB2, GRK2, GRPR, GSK3B, GSN, GSTA1, GSTP1, H2AX, HAS2, HBB, HBEGF, HBG1, HBP1, HCK, HCRTR1, HCRTR2, HDAC6, HGF, HIF1A, HMGB1, HMOX1, HNRNPA1, HNRNPD, HRAS, HRH1, HRH4, HSD11B1, HSD3B1, HSD3B2, HSF4, HSPA8, HSPB1, HSPB2, HTATIP2, HTR3A, HTRA2, ICAM1, ICAM3, IDO1, IFNAR1, IFNB1, IFNG, IFNL2, IGF1, IGF1R, IGF2, IGFBP4, IGFBP6, IKBKB, IKBKG, IL10, IL11, IL12B, IL13, IL17A, IL17RA, IL17RD, IL18, IL1A, IL1B, IL2, IL20, IL22, IL23A, IL24, IL25, IL27, IL32, IL4, IL6, IL6ST, ING4, INHBA, IRAK1, IRAK3, IRF3, ITGA2, ITGA4, ITGA5, ITGAM, ITGAV, ITGB1, ITGB2, ITGB3, ITGB6, ITGB8, ITPR1, IVL, JAK2, JUN, KAT2B, KAT5, KCNB1, KDR, KISS1, KLK1, KNG1, KRAS, KRT8, LAG3, LAIR1, LAX1, LBP, LEP, LGALS1, LGALS3BP, LGALS7, LMNB1, LRP1, MAFA, MAP2K1, MAP2K2, MAP2K3, MAP2K4, MAP2K6, MAP2K7, MAP3K10, MAP3K11, MAP3K20, MAP3K4, MAP3K5, MAP3K7, MAP3K8, MAPK1, MAPK11, MAPK12, MAPK13, MAPK14, MAPK3, MAPK8, MAPKAPK2, MAPKAPK5, MC1R, MCL1, MDM2, MEF2A, MEF2C, MEFV, MET, MIF, MITF, MMP1, MMP13, MMP14, MMP2, MMP3, MMP9, MSH2, MST1, MSTN, MTDH, MTOR, MUC2, MUC4, MUC5AC, MUC5B, MYB, MYC, MYD88, MYL1, MYLK, MYOC, NAMPT, NCK1, NCOA2, NDRG2, NET1, NFAT5, NFATC1, NFE2L2, NFKB1, NFKBIA, NGFR, NKX2-1, NOS2, NOS3, NOTCH3, NOX1, NOX4, NQO1, NR1I2, NR1I3, NR2C2, NR3C1, NTS, NUDC, OCLN, ODC1, OPRK1, OSM, P2RX7, P2RY2, P2RY6, PAK1, PAK2, PARG, PBK, PDCD1, PDX1, PDZK1IP1, PELI3, PF4, PF4V1, PHLPP1, PHLPP2, PIGR, PIK3CA, PIK3CG, PIK3R1, PKD1, PKN1, PLA2G4A, PLA2G6, PLA2G7, PLAT, PLAU, PLAUR, PLCG2, PLD1, PLD2, PLG, PLK1, PLK3, PML, PNPLA8, POU1F1, POU2F1, POU5F1, PPARG, PPARGC1A, PPM1B, PPM1D, PPP1CA, PPP1R14A, PPP2CA, PRDX1, PRDX6, PRKAA1, PRKAB1, PRKACA, PRKCA, PRKCB, PRKCD, PRKCE, PRKCH, PRKCZ, PRKD1, PRKD2, PRKD3, PRMT1, PSEN2, PSMD1, PSMD10, PTAFR, PTEN, PTGER2, PTGER4, PTGIS, PTGS2, PTK2, PTK2B, PTN, PTPN11, RAB7A, RAC1, RAF1, RAP1A, RAPGEF3, RAPGEF4, RASEF, RASSF1, RB1, RBPJ, RECK, RELA, REN, RETN, REXO1, RHOA, RHOB, RHOC, RIGI, RIPK1, RIT1, RIT2, ROCK1, ROCK2, RPS19, RPS6KA5, RPS6KB1, RUNX2, S100A11, S100A12, S100A4, S100A6, S100A8, S100A9, S1PR2, SAA1, SCARB1, SCNN1A, SELE, SELENON, SELL, SEMA3A, SERPINC1, SERPINE1, SFPQ, SIRT1, SLC16A1, SLC2A4, SLC6A2, SLC6A4, SLC9A1, SMAD1, SMAD2, SMAD3, SMAD4, SMAD5, SMAD7, SMN1, SMN2, SMPD1, SMPD2, SMPD3, SNAI1, SOCS1, SOCS3, SOD1, SOS1, SOX9, SP1, SP3, SPAG9, SPHK1, SPI1, SPP1, SRC, SREBF1, SRP72, SST, STAT1, STAT3, STAT6, STK3, SUB1, SUMO2, SUMO3, SYK, TAB1, TAOK1, TAOK2, TERT, TGFB1, TGFB2, TGFBR1, THBS1, TIMP1, TIMP2, TJP1, TLR2, TLR3, TLR4, TLR5, TNC, TNF, TNFRSF10A, TNFRSF10B, TNFRSF11A, TNFRSF11B, TNFRSF1A, TNFRSF8, TNFRSF9, TNFSF10, TNFSF11, TNFSF13B, TNFSF9, TNS1, TP53, TP63, TP73, TRAF2, TRAF6, TRIO, TRPM7, TSLP, TXNIP, TYR, UCP2, ULBP2, UTS2, VCAM1, VCAN, VCL, VDR, VEGFA, VEGFC, VTN, VWF, WNT4, WNT5A, XIAP, YWHAE, YWHAZ, ZAP70, ZFP36, ZNHIT1

Column: NIHMS2005222-supplement-4.xlsx-complete_list_IFN-full_Hallmark_dataset_Interferon_gamma
Genes (97): ADAR, B2M, BATF2, BST2, C1S, CASP1, CASP8, CCRL2, CD47, CD74, CMPK2, CMTR1, CNP, CSF1, CXCL10, CXCL11, DDX60, DHX58, EIF2AK2, ELF1, EPSTI1, GBP2, GBP4, GMPR, HELZ2, HERC6, HLA-C, IFI27, IFI30, IFI35, IFI44, IFI44L, IFIH1, IFIT2, IFIT3, IFITM1, IFITM2, IFITM3, IL15, IL4R, IL7, IRF1, IRF2, IRF7, IRF9, ISG15, ISG20, LAMP3, LAP3, LGALS3BP, LPAR6, LY6E, MOV10, MVB12A, MX1, NCOA7, NMI, NUB1, OAS1, OASL, OGFR, PARP12, PARP14, PARP9, PLSCR1, PNPT1, PROCR, PSMA3, PSMB8, PSMB9, PSME1, PSME2, RIPK2, RNF31, RSAD2, RTP4, SAMD9, SAMD9L, SELL, SLC25A28, SP110, STAT2, TAP1, TDRD7, TENT5A, TMEM140, TRAFD1, TRIM14, TRIM21, TRIM25, TRIM26, TRIM5, TXNIP, UBA7, UBE2L6, USP18, WARS1
